Gene lists read by software from the paper's tables and supplementary files (Rummagene). Names were converted to human gene symbols, whatever the organism studied; row order is not kept.

Genes (36): BAZ1B BCLAF1 BRD3OS CEP72 CLEC11A COPS8 CTU2 DCTN1 GON4L IDS ITPA LRWD1 MAPKAP1 MT-ND4L NOP56 NPIPB3 NUDT2 NUP107 NUP54 PATL1 PHC2 PIEZO1 POLR2J3 PRKAR1A PXYLP1 RAD51AP1 RFC5 RPL10 SLC38A1 SREK1 STK3 TCERG1 TNFRSF12A UQCC2 ZNF282 ZNF438
Column: sj-docx-1-tct-10.1177_15330338241271906.docx-0-AccID

Genes (35): BPNT2 CD44 CLDN12 CMSS1 CRAT CTU2 GOLGA2 GSTM2 HIKESHI HNRNPDL IL32 ITPR3 LDAF1 MPRIP MRPL52 MT-CO1 MT-ND1 NCOA6 NRL NT5C2 OTUD5 PCSK7 PHGDH PPP2R2A PXYLP1 SIDT2 SLC75A1 TBC1D1 TM2D1 TOP3B TPR TRIO USP16 ZNF438 ZNHIT3
Column: sj-docx-1-tct-10.1177_15330338241271906.docx-1-IL32

Genes (41): ACSL1 ANGEL1 ARHGAP1 ARHGEF1 ATAD3A ATXN2L CDC42EP2 CRAT CYLD DNAJC24 FARSB FUBP3 HMGN4 LARP7 LMBR1 MAPK9 MAPKAP1 MRPL33 MYO19 NCOR2 NDUFS4 NOL8 PIN1 PRG4 PRRC2B PTPN2 RIOK1 SH3GLB1 SLC15A4 SLC4A8 SLC75A1 SNX17 STX1A SYNC TAGLN TMEM208 TNFRSF12A TPST1 ZMAT5 ZNF226 ZNF438
Column: sj-docx-1-tct-10.1177_15330338241271906.docx-2-RAC1

Genes (6): MT-ND4L MYO19 PKP4 RETREG3 SPTLC1 STRIP2
Column: sj-docx-1-tct-10.1177_15330338241271906.docx-3-CDKN2AIP

Paper: PMC11307364
